Paper: PMC5039226 (part 2 of 2)
Source: Rummagene, which extracts columns of genes from supplementary tables. Genes are given as human symbols even where the study used another organism, and not in the table's order.

Column: mmc5.xlsx-CD1c-BDCA3-Unnamed_0
Genes (2344): GSDMA FKBP1A IGF2R DNM1L PIK3CD ELMO2 NDUFA5 HM13 TMT1A TBCB COPS8 G3BP2 OPA3 SORD ARL8B UBA6 CARM1 COPB2 MRPL37 XPOT UBE2D3 VAV1 ATP5F1C SRSF3 SF3A2 ACIN1 EPS15L1 SLC25A12 CSK IST1 GNB1 DHX9 HSP90AA1 NOP2 ARFGEF1 NADSYN1 CS PRPF6 NDUFB8 CTSC NUDT5 ASRGL1 ACSS1 ITGA2B H6PD RUFY1 FIP1L1 TRAPPC5 SH3BP1 RAB21 STAT2 TMSB4X TES CIRBP PMPCB STMN1 PIN1 EEF1B2 TIGAR ARPC1B GTPBP1 LMNA EIF4A2 SLK CYCS AKR1B1 EPRS1 DBN1 HP PRKAR2A TBCA SNX2 USP7 MYO18A SERPINB5 PLOD3 EIF5 ME2 CD163 ATAD2B SBNO1 LSP1 GRB2 SMC2 RAB6A PARP14 LCP1 PAK2 LZTFL1 SLTM TBC1D9B TGM3 H1-0 TRIM21 APEX1 TBCD PMVK HVCN1 ATP6V1D SND1 ABRAXAS2 TLN1 GOLGA3 RPS3A SNRPB PDS5B RPS16 GLB1 ARL8A DHX16 OSBPL8 NDUFA2 ARL2 DNPH1 HNRNPDL WASHC5 CSNK2A1 GNB4 FLNA RPL5 ARPC5 UBAP2L ATP5PB ARL6IP5 PGK1 MAPK14 RRAGA ACAT1 GIGYF2 CUTA NDUFV3 MATR3 ETFA EIF5A MVP TOR1AIP1 PIK3C3 PGM2 ALDH4A1 SNRPA1 FKBP8 INPP5D VBP1 GOLGB1 SQOR UNC45A NAAA RPL32 CFAP20 CHTOP GIMAP7 ADAR DYNLRB1 TBXAS1 MRPS27 PPID COX7A2 PPP1R21 GGCT KYAT3 HLA-DRB3 KARS1 MAP2K2 OGFR EFTUD2 GPD2 PIP4K2A IRF8 THEMIS2 COXFA4 RDX AKAP9 RPL37A EXOSC5 PSPC1 RBBP7 GLUD1 PRDX3 CFL1 PPP6C NCEH1 HADHA RPIA EIF2B5 SRC SCCPDH DPP9 LRRC59 KCTD12 HDAC1 NCF2 DIAPH2 SEC23B RNASET2 PDCD11 MICAL1 ADPGK CARHSP1 BTK PUF60 MYO1G LUC7L2 VCPIP1 BAG6 CISD2 GSPT1 SMC1A GOLGA2 ASL SF1 PRRC1 XPO1 COPS3 VPS33A ACADM RPL35A LANCL1 RNASEH2C RPL7A PPP1R2 PGLS RPL36AL FSCN1 CCDC6 NOP58 NCKAP1L ZC3H15 UGGT1 SOD2 LEMD2 TUBB6 RAC1 RO60 SART3 JAK2 ZNF326 HPRT1 GSTK1 NUP133 BLVRB SRSF1 PYGL CNOT7 USP47 TXNDC12 SERPINA1 NUP50 MAP4 SRRM2 RPL14 PAFAH1B3 DNAJC9 HSPBP1 AIMP2 OXSR1 DOCK8 PRMT1 RPS12 PKM VAMP7 PBRM1 LGALS9 GTF2I FH SHMT2 REEP5 WDR11 MOGS CRLF3 TARS1 RNH1 ACO1 PGP AZU1 SERPINB6 ATP6V1H RPS14 NCF4 APOD NAPRT XAB2 MAPK3 LPCAT2 POLDIP2 SULT1A1 PIGT CDC37 DOK2 SLC25A11 CHERP HDHD5 SSRP1 TRAF3IP3 LXN PSMD14 PREX1 NDRG1 UBE2M GGH WDR77 NAT10 ELOB SPTLC2 NAXE ITGA5 RBM27 HMGB3 FABP5 TMX1 AP2B1 RBBP5 RAC2 FAM162A PALM2AKAP2 NIBAN2 SMARCC2 TF IPO5 NDUFA12 MAT2B CUL5 BICD2 ILKAP SMARCA2 PFN1 NSUN2 EXOC4 DUSP3 SPECC1 DHRS4 DEF6 ALDH2 PRDX1 ARHGAP25 FBP1 POF1B GDI1 ACAT2 LRP1 RAB8A H2BC14 PRDX6 ISYNA1 MGST3 IL18 EVI2B CSNK2B CARD19 ACTR1A ARHGDIA CDC5L NONO VPS11 SNX27 STXBP2 SNX1 NNT HNRNPH1 SPCS3 HSD17B11 XRN2 SERPINB9 SPTLC1 CTSB RAB1A RPL15 RAN FAM91A1 PABPN1 HAL SASH3 SFXN1 NSDHL PCK2 PECAM1 CHMP5 USP25 PSMD5 PYCARD PRKAG1 ARF6 SSR1 S100A10 PFKL EIF4G1 POLDIP3 NFKB1 ESYT2 PDCD6IP SET HNRNPH2 UBE2N PLXNB2 HLA-B UGP2 BPNT1 RAB5A AGPS AHNAK CORO1C ANXA1 ARCN1 TMEM214 EIF1AY COMMD3 CRKL CELF2 ARHGAP30 ALDH1B1 NME1-NME2 HK3 CAPZA1 ACAP1 GATD3 ERO1A USP24 ADA ATP2A3 RNF40 SRI SEC63 PRPS1 HSD17B10 SERPINB12 SRP68 CPNE1 ARHGEF2 PDXK NDUFA13 PARP1 TGM2 SYNE3 NAA15 FUCA1 STOM METAP1 ARPC3 GMPPB BACC1 PSMA7 UBE2L6 ALYREF STT3B THOP1 CASP14 LCN1 MYG1 ATP5PD FAF2 DNAJC10 RAD21 ALDH16A1 APOBEC3C SORT1 ACTL6A TAOK3 NOP56 RPS10 TEP1 ARHGAP45 MRPL46 GSTP1 UBE2O HIBCH FUS RHOT1 SCARB2 SMARCA5 RPA2 USP15 PRKCSH CYBA CPPED1 GAA RFC2 FCN1 MTHFD1L OPA1 DNMT1 PSMB2 GLTP CD44 DTYMK JUP RPL30 FAF1 PRPF4 FLOT1 NUP153 BAZ1B ARF4 HSD17B12 PCYOX1 GNAI2 MDH2 HINT1 CSNK2A2 TKFC UNC93B1 PRPF8 BST1 RRBP1 UROD ATP5F1D ARHGEF6 PDCD10 YWHAZ YLPM1 PDIA3 NXF1 OSBP HMGB2 UBXN1 NAIP NDUFB7 NDUFB9 IDH3B CSE1L PTPN12 SEPHS1 FARSA STAG2 SEPTIN11 THRAP3 ACP1 SPI1 APAF1 DRAP1 TTR CHMP2A RIGI NUDT21 PIK3R4 MAGOHB HK1 MYCBP2 DDX3X FLOT2 VPS26B MT-CO2 S100A6 VDAC1 DDX21 P3H1 PRPF3 SSR4 TRA2A TXN NUP98 NDUFS3 SF3B1 BLVRA SAMM50 SCFD1 ANPEP ARL1 UBE3A RAB24 PNPO PLP2 RAB7A CCDC88A SARS2 A1BG RHOA NIPSNAP3A CD1C PCMT1 NDUFA10 BCL2L13 ISG15 MPDU1 GLYR1 GTF2F2 SNF8 PDHX MAP2K3 ARHGAP17 SEC61B WDR44 CNN2 TOMM40 RPL13 EIF4G2 PAPOLA RPL3 LACTB ACAP2 TPM4 AFG3L2 ITGAX UBA1 DDRGK1 CCT4 VAMP8 IDH3G NMI DUT NAP1L1 SAMD9 DHX8 TIMM50 DNM2 HARS1 MDH1 ERAP1 MTPN CAST APOL3 PPA1 CAPZB RNASEH2A SCYL1 APMAP INPP4A ETFDH RTN3 SCPEP1 UBA3 RPL31 SHTN1 RAP2B NAMPT SP140L PURA CBX3 DNAJC13 ALDH3B1 ECHS1 MTDH ITGB2 UBE4A ERP44 MAPK1 COPS2 HLA-DRA CARD11 ANP32E DLST CUL1 ATP6V1E1 UQCRC1 MSH2 TRAPPC3 EIF4A3 RPS19 TCERG1 JAK1 PDE6D DBNL SLC25A24 ALDH7A1 FTL RPS24 RNASE3 PDHB PLAA PA2G4 INF2 RPA3 STK26 HSDL2 DDX18 NEK7 PDPR NUDT1 CASP8 VPS18 SULT1A3 AP3B1 BIN1 ERLIN1 APBB1IP DKC1 EEF1A1 NUP155 LBR ALAD PITHD1 KPLCE SNRPC CDK11B MAN2C1 PGGT1B SRM CGGBP1 EML4 LSM4 PGD TUBB4B CUX1 GPX1 EIF4E PPP4C CCDC50 DNAJB11 NDUFS2 ILF3 STAT5B ETFB NAPG MRPL48 CDC42 STK4 ATP2B1 SDF2L1 RANBP3 FXR1 PSMD6 TOP2B CPSF3 GSS DRG1 PDIA6 GPX4 ARHGAP1 PAXX APOB TRIM28 USO1 HLA-C THOC6 AKR1A1 RALB ACTN1 CHMP1A MOB3A ARF5 PICALM H1-2 TRNT1 PSMD7 IGF2BP2 RGS19 TPI1 RPS11 TPD52L2 RAD23B TFAM RAB4B MX2 NAPA ACAD9 SUCLA2 TNPO3 PLCB2 TMED7 PDCD4 BTF3 FUBP1 MLEC TPP2 ADRM1 PARK7 SRP72 MYH9 KLC1 SMCHD1 PPP1R12A GOT2 LRRK2 SYNCRIP PLEKHO2 RPS21 NUCB1 VRK1 RPL21 TRMT112 SEC62 PYM1 LAMP1 AP3M1 UBR5 CP UFL1 GRK2 MPO ACADS TST CAP1 PSMA4 BRIX1 IMPDH2 PARP10 ACOT2 SH3GLB1 PSMC3 AZGP1 MAPKAPK2 PPP2CB NEK9 TBC1D15 TYMP SMARCC1 CAPNS1 COMMD2 DTX3L FASN GFPT1 CORO1A POLR2A PSMC1 GSDMD NASP DRG2 ADISSP HLA-DOA DAZAP1 PTPRE ELMO1 LYZ MAP2K1 TALDO1 GMIP SSBP1 NDUFV1 FNBP1 OGT IVD CCAR2 MTA1 AP1B1 KHDRBS1 ACSS2 PNPT1 UFC1 TLR2 CNPY3 FTH1 AP1S2 STAT1 PPIL1 NUP210 SFXN3 DIS3 LYN STAT5A PSMA1 DDX23 EMC8 GLO1 ANKRD44 ATP5MG SNAP29 RFTN1 TFCP2 COQ9 STRIP1 GCN1 APPL1 LY75-CD302 STK24 PFKP TIMM23 RFC1 HSPE1 GNB2 CAPN2 ATP6V1A CSTF3 ERBIN VAPA VARS1 RPS20 STAG1 IDH2 GBE1 SCP2 UCHL3 RAB2A TMPO LARP1 COPA PTPN1 ACO2 DEFA1 PRPF31 LRBA AKR1C3 ETF1 ICAM1 ASCC3 RAB5C TSN RPL10 NCBP1 VPS33B SAR1A BROX IFT27 HMGCL PEPD CD47 EIF3M PRPF40A SMAP2 CYC1 SF3A3 PPP1R7 CSTB MACF1 UGDH GATAD2B SMARCE1 XPO5 TMED9 HYOU1 NUP205 NCLN PTCD1 CA2 RAP1GDS1 TCOF1 VPS4B SRSF2 ACBD3 OTUB1 NSF YWHAE PSMB9 RPS6KA1 CPOX MTHFD1 CRYZ PGRMC1 APOA1 UFD1 PSMB8 SNX12 SLC25A22 IDH3A HLA-DRB1 TM9SF1 MIF4GD SEC31A ENO1 SRSF10 ERLIN2 TCEA1 HMOX1 ANKFY1 PML GRAMD4 RBM15 MRPS28 ZNF638 AASDHPPT SFPQ RPL22 ARRB2 HLA-DPB1 TPMT NHLRC2 DDX17 PELP1 STX4 PBDC1 ATXN10 SNX5 MYOF NUCKS1 COPE HAGH H2AZ1 CCT6A SNRPD2 HNRNPC ACADVL EIF2B1 SLC25A20 CD2AP NAGK RPS2 PITPNA TCP1 CKAP4 SERBP1 TXNRD1 RBM25 GRHPR SNRNP70 FIS1 UBE2V1 PHB2 ICAM3 GRIPAP1 RBM28 RPL29 BANF1 DIAPH1 ATM ACSL1 STOML2 PRKACA RBMX HNRNPAB CCS DSG1 SON SF3B2 SRSF7 IL16 TMEM43 ACSF2 PARP4 EIF4B NOP9 RPL27A SLC1A5 PRAM1 ELANE CDK1 CAD TYROBP EVL ACTC1 PREP PRPSAP1 PNP ATP6V1C1 ARHGAP4 ZC3H11A OAS2 EWSR1 DPP3 DNAJC8 TIFAB HNRNPL ACAA1 UBA7 UMPS PSMB6 PSMC6 AK2 ATP5F1B HMGB1 UBR4 RARS1 PTBP1 BKGD CLTC BDH2 RAB3GAP2 CEP170 APOOL ECH1 RPS15A MAP1S ZC3HAV1 VPS51 LRRFIP1 ATP1B3 RACK1 DYNC1LI1 REL PSMA3 NDUFS1 GMDS USP5 DLAT COPS4 HSPA5 WAPL HADH CNOT9 MAP4K1 ANXA11 RSU1 CD14 WDFY4 AIMP1 SUN2 NUDCD2 SLC27A3 ARHGAP27 PRRC2C YTHDF2 CDK5 PTMA LTF SLC25A5 PNPLA6 AP2A1 CTSG FGR SUPT6H SPINK5 XRCC6 COPG1 GNAI3 RPN2 LDHA RPL9 RPL13A CCDC124 PI4K2A RAB11FIP1 RPS6KA3 ARHGEF1 VIM NBEAL2 KIF5B AP1G1 RAB3D RPL35 SDR39U1 SDCBP WDR82 FGD2 SUPT16H VASP ITGAM SIPA1 FGA NACA CTSH XPO7 ZW10 EIF2AK2 APEH H1-5 NDUFS7 RPS7 RPL18A RGS10 RTF1 PPCS MNDA PCBP2 TAPBP TMSB10 VTA1 ACTR2 FGG SIGLEC9 CZIB CD101 DCTD EPB41L2 PHKB DOCK11 SYMPK CLPP DENND4B RBM12 TLR8 OSGEP BRCC3 YWHAH EEF1D MRPL11 GCDH CTSZ PITRM1 SLIRP CD93 LIG3 GLG1 EEF1E1 NOMO2 STRN CSTF2 ABCF1 COMMD9 DNAJA2 NAP1L4 MAVS EHD4 CLTA ENOPH1 RELA PSIP1 TMED2 SPCS2 MCM2 CAPZA2 LRRC40 DDX1 DHODH GNS TXNDC5 IPO7 RMDN1 GGPS1 RPL19 EHD1 TMED10 PSMC5 HDDC3 PPIL3 COPB1 CAB39 CCAR1 SMC1B ATIC SLC25A6 AHSA1 GNAQ CHORDC1 CAND1 DCPS HSPB1 PSMB1 OGA TCIRG1 TRAPPC6B PPP1R9B MYBBP1A PSME3 IMPDH1 NDUFS5 HIP1 UTRN ARF3 CCDC88B RAB8B GCLC HNRNPUL2 HSPA8 SUGT1 GATAD2A SRSF9 IK CDV3 ABHD12 RANBP1 SEPTIN7 LCP2 DYNC1I2 LAMA5 PSAP DCTN2 LRPPRC POLR2E IARS2 DHRS7 PES1 PAFAH1B1 AQR SEC16A SERPINH1 TUBA1A YBX1 CXorf38 MBNL1 MRPL4 AHCY ERAP2 ITGB1 CLIC2 KDM1A PTPN23 COPG2 CBFB EIF6 BLMH TARDBP HSPH1 AKAP13 ARHGAP9 PEBP1 CSTA SNAPIN PGAM5 MTREX CTNND1 RPL28 UQCRB CORO1B RAB14 FCER1G PSMD2 CTSA ATP6V0D1 PAFAH1B2 TECR M6PR PHF5A EHBP1L1 PSMB3 PCNA STT3A UBE2L3 ELF1 CYFIP1 DNAJC7 UQCRQ DSP BID ARPC5L FUBP3 SURF1 PPP1CC RASSF2 RAB31 STING1 RPL36 HSPD1 SNRNP200 TBC1D1 GCA HSD17B4 TPR HNRNPF DHX15 SERPINB1 HDGF RPL23A MCMBP RPRD1B VCL CPSF2 ARL3 ATP6V1B2 DDAH2 OSTF1 CPT1A SIGLEC1 CPSF6 DCTPP1 NPEPPS FAH RPL12 VPS29 PTGES2 PTPA RPN1 AP2A2 ATP5F1A AGK RPL6 TRIM25 RTCB RAB27A PSME2 ERP29 PTK2B RPS26 SAFB EXOSC2 PAK1 DCXR KCNAB2 DDX39A SH3GLB2 MPST RCSD1 RHOT2 PLIN3 NDUFV2 GPS1 RAB1B CKAP5 COPS5 AP1G2 PTPN6 CCT5 HDLBP SLC3A2 UBA2 MCCC2 HLA-F RAB32 U2AF2 PSMC4 SMU1 CNDP2 NCAPD2 ACSL5 LAS1L DOCK2 PDHA1 TXNDC17 INTS1 HBB CDIPT SEMA4A ISOC2 PSME1 ABHD16A EIF2S2 RPL8 HLA-DOB DSC1 PSMD1 EDF1 PPIE BAX RGS14 RPS29 CSRP1 STX11 CORO7 BASP1 PLD4 RPL11 DDT RPS8 ZFR ARL6IP1 SPTBN1 LETM1 WASHC2C PABPC4 ABHD14B TNFAIP8 HPX CTDSPL2 PFDN5 SOD1 QDPR TM9SF3 MAGT1 NUBP2 CSDE1 SKIC3 DDX5 RCC1 VDAC2 RIC8A APOO STAT6 AP2M1 RHOG EML3 PLEC TASOR HP1BP3 SCRN1 CDC73 HSPA1B PPIH DGLUCY RFC4 SRSF6 DUSP23 RPS27A ILF2 CASP1 SUCLG2 GSTM1 H3C1 B2M CMPK1 LDHB PAICS PIK3AP1 HINT2 MYO9B FES S100A9 AMPD2 FRYL ATP1A1 EDC4 FKBP15 IFIT3 F13A1 TOMM70 CASP3 SEPTIN1 CAPN1 DNPEP HSPA2 MYL12B GSTM2 ATP5PO HEXA RPL18 FMNL1 EEF2 NIF3L1 RNF20 POLD2 NAA38 ATP2A2 PPP5C HTT HBA1 UQCRC2 CHCHD3 IDH1 SNRPA APIP RFC5 SRP9 S100A8 HNRNPR EIF5B NUP160 SART1 RAB3GAP1 PLPBP TRA2B RUVBL2 DBR1 HSPA9 PABPC1 EIF3H RPL17 MTCH2 HEBP2 PRKAA1 ETV6 EIF3B SKAP2 AP1M1 HDHD2 ILK ALOX5AP DARS2 NDUFA11 ARRB1 ORM1 RPLP2 MAN2A1 HEBP1 PIP ZNF207 IFIT1 OCIAD1 MTAP PSMA5 PRPSAP2 NPC2 CALR SMC4 VCP NPM1 BIN2 SCAMP2 ADI1 PCM1 PEF1 ELMOD2 AIP MRI1 DPP7 STK10 PSMB10 PSMD10 SIN3A DDX6 TRADD OXCT1 COASY RAB9A EIF2S1 HLA-DQA1 RBM39 CLINT1 ARHGEF18 EIF3J TP53RK AFM ALDOA ADSS2 CHMP4B ABCE1 CCT2 HTATSF1 PPM1F LRRC47 TUFM ARAP1 PPP3CA PDAP1 BST2 NSMCE3 QKI BCAT2 BOD1L1 NT5C2 FKBP4 SEC61A1 PPIB CNPY2 TMX3 XRN1 NCSTN XRCC1 RAD50 NUP107 NIBAN1 DDX39B LMAN2 LARP4B TAP1 FKBP3 TRAPPC4 PRKAR1A EIF3L NEMF POGLUT3 APOBEC3A RPL7 GABARAPL2 GSN GALK1 CBR1 ACSL3 CYB5R3 RPL34 RBBP4 RPS6KA4 POLR2B DDB1 RECQL ACOT7 PACSIN2 PRCP TUBA4A RPS28 RNF213 NUP35 RTN1 H2AC21 DDI2 PPT1 EIF3CL CTSS MYO1F EIF3G RAB35 IMPA2 SH3KBP1 TIAL1 PCBP1 SNRPB2 PARP9 GNPDA1 SYNGR2 NOP10 SEC23A SLC25A1 SNU13 OGDH WDR5 HNRNPA2B1 PCYOX1L PPP1CA INTS3 WNK1 CPVL RPS27 APOBR PEA15 ALDH6A1 ANP32A GIMAP1 WAS CPSF1 FLII BCAP31 SBSN COLGALT1 PDLIM1 SEC22B SSB ANXA4 TOP1 SWAP70 MESD CAT CIAO2A EXOSC4 PARVG LSM6 RBM8A EPS15 PFDN2 MACROH2A1 YWHAG NFATC2 LIMS1 DIABLO CTPS1 SERPINA3 HSD17B8 ARHGDIB CLPX PLOD1 CCT7 ATP2B4 PCYT1A PDE12 TNFAIP2 PSMA6 LTA4H ARPC4 WARS1 FEN1 UBE2K RAB5B PADI2 LNPEP TWF2 IARS1 GMFG RALY YKT6 CYBC1 MRE11 GPI SF3B3 USP39 H1-3 CD36 DPYSL2 GHITM COPZ1 SERPINB3 ARG1 SPRR1A NCAPG RNF31 BAZ1A PPM1G GANAB MCM3 RPL4 EIF2B3 IMPA1 PSMD8 PFDN1 ANXA2 AUP1 IDE SKIC8 RAP1B SDHB TIA1 TFRC EIF3K CCT3 H2AC18 HIBADH PRDX4 ZC3H18 SPTAN1 GYG1 CCT8 NPLOC4 RPS18 P4HB HADHB DTD1 AK3 CUL2 DDX46 H1-10 SRP14 XRCC5 SEL1L IWS1 ETHE1 PRPF19 BOLA2 RHEB NIT2 DEK EIF3D U2SURP ATG3 PSMC2 COX4I1 ZCCHC8 MTMR1 DDOST SERPINB8 FLNB ANXA5 ADPRH DDX42 STAT3 HSP90AB1 BSG PSMD4 AGL SNAP23 UBE2I ACOT13 RTN4 HSP90B1 RPS5 PYGB RP2 SH3BGRL TBL1XR1 CUL3 PIGK EIF3F LSM12 ARPC2 ERMP1 RNASEH2B COPS7A APOL2 PGRMC2 NARS1 CPT2 PRDX2 ESD ACAA2 DYNLL1 FKBP5 ATXN2L SLC25A13 HNRNPA1 NANS ACTR3 ITGB7 ABHD10 RPLP0 UVRAG ANP32B HNRNPUL1 CYRIB CDK5RAP3 TKT ISOC1 DENR CLIP1 XPNPEP1 WDR1 LAP3 VAC14 LGALS3 UPF1 HGS PSMD12 COMT EIF2A COX5B SRP19 PHB1 DHX38 APRT KYNU DOCK10 CNOT1 TUBGCP2 PSMD3 ITGA4 GRPEL1 PLCG2 GOT1 PDS5A RSL1D1 EMC2 CTSD PSMD13 OTUD6B GMPR2 S100A11 EXOC2 LYPLA1 AP2S1 TOR4A C3 RPS3 RPL27 DNAJB1 BTAF1 NUP88 HNRNPM SACM1L DPM1 MANF LYPLAL1 MAT2A DNAJA1 RPL23 FYB1 PPAT QNG1 PPP1CB VDAC3 VPS36 NUTF2 OTULINL WDR91 PSMD9 ZYX RASAL3 BLOC1S1 EXOSC6 MEMO1 RPS4Y1 ACOT9 FN3KRP THOC2 MPEG1 CBX5 NBAS STRAP NBN BRAT1 DCPH1 GLOD4 PSMA2 LONP1 GMPS SRPRA IFI16 CLIC4 GLIPR2 MRPL12 UBE2V2 PSMB4 KTN1 IFI35 RANGAP1 CD74 TNPO1 ECHDC1 GNA13 CLIC1 G6PD NRDC H1-4 PCNP ELP1 PGAM1 MSN SMARCB1 RPS4X BUB3 ALOX5 MX1 SNRPD1 EMC1 KHSRP STX7 LARS1 CARS1 CHMP1B STX10 PPP4R3A STIP1 PTER LSM2 LMAN1 ITGAL PDIA4 MYDGF RPS6 EIF3E USP9X NRAS TOMM22 KPNA3 COPS6 DARS1 ACTG1 PPP6R1 IPO9 CD180 CALU VPS53 ABR TMOD3 RBM3 SAE1 YWHAQ KIF13B LRCH4 OAS3 HNRNPH3 PPP2R1A VAPB RPS17 PRMT5 AIFM1 IQGAP1 FNTA UNC13D CANX UBXN4 ESYT1 RBM4B SNW1 HAT1 UBE2R2 BZW2 LAMTOR1 NDUFB10 GART CHD4 ADD3 RPL10A GAPVD1 KIF2A RUVBL1 TOMM34 IAH1 CAPRIN1 SNX18 RTRAF PRDX5 API5 ECPAS MTOR CTBP1 ELAVL1 RPA1 SMARCA4 ACSL4 EEA1 CHAMP1 PKN1 DCUN1D1 DERA CYP2S1 SAP18 MCM5 ALDH9A1 F11R VPS35 NDUFA9 RPS13 EFHD2 DBI PLEK NDUFA6 BZW1 LYPLA2 PEX11B SEPTIN6 ERGIC1 NUP43 NFYC CACYBP ADA2 POGLUT1 GAK BIRC6 PRPS2 SRP54 TIPE2 NDUFS8 NUDT16 COX5A SEC24C PTPRC TRIM22 RPL38 LAMP2 RPS23 LMNB2 SCAMP3 PDLIM2 NAA50 IKZF1 LGALS1 RRAGC ANXA6 SMS ATAD3A LIMD2 PTGES3 SMARCD2 DLD GMPPA NUP214 COX6C RAB29 SUPT5H PRKDC PTRH2 TXNL1 YWHAB NTPCR NDUFB4 ROCK1 VPS16 SUCLG1 MRPL43 HCFC1 MAN2B1 ECI1 VTI1B SDHA LMNB1 SEPTIN9 TPT1 AP3S1 LASP1 MGAT1 SLC12A9 GIT1 SLC2A14 NHERF1 PPIA GLRX NIPSNAP2 HCLS1 AHCYL1 SKP1 VPS26A ADNP CALML5 NDRG2 EPB41L3 ARID1A FARSB RIN3 APOH ACOX3 PSMD11 DPF2 CMTR1 FAM120A TAGLN2 NOLC1 EIF3A ADK AARS1 ITSN2 HEXB POLD1 RAB18 GDI2 RAB10 MYO1E GIT2 CLTB SLC25A3 AKR7A2 SF3B6 PRKCD PHGDH THUMPD1 SUB1 SELENOH DMAC2L A2M HPCAL1 SH3GL1 EIF2S3 RNPEP SEC23IP IPO4 ATP13A1 RPSA UQCRFS1 TAB1 ACLY ARFGAP2 ST13 DYNC1H1 USP14 LGALS7 VPS13C NARS2 PDCD6 FKBP2 SIRPA STX12 RPL26 GNAS YARS1 RABGAP1L DCTN1 GSR SAMHD1 MCM4 EIF4H NUB1 UBXN7 HNRNPA3 PIK3R1 EIF3I HACL2 WASF2 PTPRJ C1QBP ATP6V1G1 EMD TSNAX PPA2 PAPSS1 S100A4 AP3D1 LYSMD2 CTNNBL1 EIF4A1 ADH5 PNN PDCD5 RPL24 NAGA HNRNPK ALDOC MTA2 GM2A CBX1 ADSL HPF1 ATL3 CRYL1 WTAP HLA-E USP8 THBS1 CYBB PITPNB HBD RBX1 FBL BCLAF1 CES1 DPYD TERF2IP HNRNPU CUL4B GUSB CA1 TOLLIP CHID1 RDH11 SRRT NAE1 PPP1R18 NTMT1 ORMDL3 PLBD1 SNX3 DSTN RPS9 GLRX3 HDGFL2 MOB1A UBLCP1 NUDC SMC3 SF3A1 IRF5 MAPRE1 DCAF1 ALDH3A2 GFM1 DECR1 OLA1 DCK ATRX COTL1 RAB11B HLA-DMB SRPRB CALM2 RCC2 VPS25 HNRNPD TIMM44 WASHC4 TBC1D5 GET3 ASAH1 IMMT IDO1 CAPG CYFIP2 TPP1 RAVER1 HNRNPA0 MYL6 CTBP2 NSFL1C ATP5ME KPNB1 PGM1 STXBP3 UCHL5 NIT1 DCTN3 TAP2 POLR2H DNAJC14 GAPDH NMT1 TPM3 TTLL12 NUP93 RPS25 IQGAP2 AGFG1 CREB1 USP10 H4C1 RPE MCM7 CYB5R1 HLA-DQB1 MFN1 HSPA4 CSNK1A1 SNX6 CPNE3 VAT1 SEC11A HMOX2 EZR ELOC RHOC CYRIA GYS1 AHSG NUMA1 GSTO1 RBM14 FERMT3 HUWE1 TRAP1 NUCLEOLIN GFUS UBTF RANBP2 VPS45 IRF2BP2 CCDC47 EEF1G DDX19A ANXA7 FDPS MCCC1 MSH6 DAD1 CPSF7 SPAG9 G3BP1 EPB41 IKBKB PKP1 SERPINB10 ADD1 CNP PPP2R2A MCM6 ADPRS TOR1A ACTN4 POR PFAS

Column: mmc9.xlsx-pDCs_High-GENES
Caption: protein dataset but were not confirmed as differentially expressed by proteomics, are listed in **Table S8**  Table S8. DEGs Not Confirmed by Proteomics, Related to Figures 2 and 4
Genes (58): NPC2 TM9SF3 RBBP4 SNRPN CCDC88A PHB1 TXN GUK1 RPA1 SEPHS1 PPIB GALNT2 TMX3 FKBP2 RAB18 MDH1 DNAJC9 GLS SRSF1 SCCPDH IRF4 FECH EXOSC6 TMED2 GZMB BTAF1 NUP160 SH3BP1 HSP90B1 INTS6 NBEA EIF4A3 SCARB2 EIF1AY OGT NUCB2 PDIA3 MPEG1 MANF SPCS3 SEC61A1 MAPKAPK2 FUBP1 PRPF40A TMED4 ARPC5L SEC61B SMARCB1 NHLRC2 DNAJB11 TOP1 QDPR TFRC H2AZ2 USP9Y TAGLN2 ACSL3 TMED10

Column: mmc9.xlsx-pDCs_Low-GENES
Caption: protein dataset but were not confirmed as differentially expressed by proteomics, are listed in **Table S8**  Table S8. DEGs Not Confirmed by Proteomics, Related to Figures 2 and 4
Genes (103): GPI BLVRB ICAM3 IFIT3 ZC3HAV1 MYO1F MAD1L1 TPMT SPTLC2 SYNGR2 GNB2 JUP SNX27 KPNA3 FLII ATP6V0D1 PARP14 DOCK11 GSPT1 DNAJB1 AMPD2 DIAPH1 BID PLPBP COTL1 NMI MNDA DEK PTPN6 NT5C3A ACTR3 GMFG RASSF4 ATP6V1C1 HSPA4 EHBP1L1 RAB3GAP1 MYH9 ACOT9 POR HPRT1 OGFR RNPEP DIAPH2 CAB39 S100A4 PPM1F WAS ARHGAP30 DECR1 SNX2 DOCK8 RAB8B UQCRC1 LSM6 FMNL1 ATG3 ACO2 FTH1 DLD GMIP PYGB LGALS1 NDUFV3 VPS35 PICALM ISG15 S100A9 TKT RALB MAPK14 ADSS2 MOB3A PTK2B ARAP1 DRAP1 TPI1 SMAP2 SOD2 DYNC1LI1 SQOR CYRIA GRPEL1 SERPINB6 DDX60 RAP2B RPS15A RGS19 TMED1 HCLS1 EHD4 PLEC ACTA2 HSPA1A STX12 SH3BGRL LGALS9 VDAC1 SEC11A PARP9 CDC42 TUBA4A CSTB

Column: mmc9.xlsx-CD1c_High-GENES
Caption: protein dataset but were not confirmed as differentially expressed by proteomics, are listed in **Table S8**  Table S8. DEGs Not Confirmed by Proteomics, Related to Figures 2 and 4
Genes (49): RAB7A GSTP1 LSP1 LMNA NFKB1 SAMM50 ATXN10 EZR YWHAE ECHS1 APAF1 RASSF4 ACSF2 CUL1 ATP5F1D ATP6V1A PAK2 RGS10 MTCH2 SLK AP2S1 RNF40 PEA15 VIM FLOT2 IPO7 POR AKR1B1 ARF5 FAH MRPS27 TOMM22 CS PABPC1 VARS1 RGS14 SHMT2 OTUB1 SIRPA MAT2A ARID1A APMAP RCC2 TKFC PLBD1 ELMO1 EHD4 ALDH2 PGM2

Column: mmc9.xlsx-CD1c_Low-GENES
Caption: protein dataset but were not confirmed as differentially expressed by proteomics, are listed in **Table S8**  Table S8. DEGs Not Confirmed by Proteomics, Related to Figures 2 and 4
Genes (11): CYFIP2 ARHGAP25 ELMO2 ARHGAP1 SRI SCARB2 HNRNPC SCCPDH CYBB NPC2 LAMP1

Column: mmc9.xlsx-CD16_High-GENES
Caption: protein dataset but were not confirmed as differentially expressed by proteomics, are listed in **Table S8**  Table S8. DEGs Not Confirmed by Proteomics, Related to Figures 2 and 4
Genes (55): PDXK IFIT3 CTSS HMGCL ATP1A1 RP2 EPB41L3 SPN TMPO FYB1 IFIT5 SUN2 ATP6V1B2 ACOT9 KPNB1 PECAM1 SOD2 CAMK1 CERT1 VCPIP1 GNS RHOC LRRC25 LYST FGD3 UTRN MAPK1 STK10 AIF1 SERPINA1 OAS2 DDX60 SGPL1 TUBA4A RAB10 ZZEF1 ARHGEF18 TMOD3 RALB CGGBP1 SWAP70 OGDH MYO1G ITGAL ARAP1 TYROBP IFIT1 DNAJB1 VTA1 STXBP2 CDV3 LTA4H HNRNPR WASF2 VAV1

Column: mmc9.xlsx-CD16_Low-GENES
Caption: protein dataset but were not confirmed as differentially expressed by proteomics, are listed in **Table S8**  Table S8. DEGs Not Confirmed by Proteomics, Related to Figures 2 and 4
Genes (71): RPS5 ATIC TMED10 PEBP1 ERP29 RPL22 CD74 ATP2A2 ACADVL HDHD2 PGM1 SNRPD1 SH3BP1 CCDC47 SMARCE1 NDUFS8 GTF2I SEC61B UFC1 GSN LSM2 HIBCH ALDH2 SERBP1 FLOT1 CMPK1 TPM4 MLEC VAMP8 SNRPD2 CD36 HEXB RANBP2 TCEA1 APEX1 BLMH CPSF6 CAPG HADH FERMT3 HSD17B12 GOT2 HNRNPA0 RAB11FIP1 COMT SSR1 HSD17B4 OTULINL RPL31 HINT2 PHB1 DARS1 CAND1 USP9Y FBL CNPY3 PNPT1 MAT2A RPL35A F13A1 HINT1 MGST1 DUSP3 PPP1R18 TXN OXCT1 ILF2 SHTN1 GGCT IDH1 FKBP5

Column: mmc9.xlsx-BDCA3_vs_CD1c_High-GENES
Caption: protein dataset but were not confirmed as differentially expressed by proteomics, are listed in **Table S8**  Table S8. DEGs Not Confirmed by Proteomics, Related to Figures 2 and 4
Genes (49): LAMA5 MOB1A SNRPN VAC14 DDX17 TNPO1 HSDL2 CCDC88A FNBP1 SNX12 MAP4 APOL2 RAB32 NAAA CYFIP2 SCCPDH SUPT16H TAP1 SCFD1 TP53RK CPVL TPR SMC3 PLCG2 LRBA ATP1A1 LSM6 USP9Y ISOC1 IRF8 ATP6V1H DSTN CAMK2D ISYNA1 ACTN1 SEPTIN11 ADA EIF5B ANPEP WDFY4 ACSL5 SHTN1 AP2B1 CYB5R3 GNB4 RAB11A RGS10 FLNB SNX3

Column: mmc9.xlsx-CD1c_vs_BDCA3_High-GENES
Caption: protein dataset but were not confirmed as differentially expressed by proteomics, are listed in **Table S8**  Table S8. DEGs Not Confirmed by Proteomics, Related to Figures 2 and 4
Genes (81): ALDH3B1 KYNU IFIT3 RAB27A HEXB CTSB SMAP2 ITGAX S100A8 TKT PLBD1 CSTA SPTLC2 EPB41L3 SERPINA1 ALOX5 PPM1F ITGA5 PARP14 GIMAP1 LGALS3 PEA15 CAST S100A6 NHERF1 NCEH1 MAP1S STX11 WDR5 RAB3D NUP214 ANXA1 SCPEP1 MX2 PTK2B RCSD1 F13A1 BST1 ATP6V1B2 CPPED1 CYBB PARP9 FCN1 TBXAS1 FBP1 S100A9 RAC2 FGR PRKCD OAS3 CTSA FCER1G PIP4K2A S100A11 PYGL RNF213 RIN3 CAPG STING1 S100A4 AMPD2 DOK2 CLIC4 CTSS APMAP DIAPH2 USP15 NCF2 CTSH ETHE1 THEMIS2 IFIT1 FIS1 LAMP1 DPYD RCC2 CTSC GBP1 LYSMD2 ITGAM TNFAIP2

Column: mmc8.xlsx-pDCs_High-GENES
Caption: markers and include CD163 for CD1c+ mDCs and SIGLEC10 for CD16+ monocytes (Figure 2; **Table S7**)  Table S7. Signatures for All Six Groups in the Three-Subset Comparison and for BDCA3 Compared to CD1c+ mDCs, Related to Figures 2 and 4
Genes (367): ERMP1 PDCD4 PSMD9 IRF7 ALDH5A1 USP15 CHD2 RBM12B WDR37 MIA3 RAB2B YTHDC1 SDF2L1 DNM2 P4HB SNX9 ITPR2 TCF4 RRP9 SMNDC1 NAE1 GLO1 MAPRE2 HACL2 LMAN1 PDIA5 PPP1CB WDR47 CCDC43 EIF2AK4 ASCC1 CALU ARL3 CARD11 EIF4A2 TMED9 TEP1 MAN2C1 PTK2 PAIP1 MFN1 RARS2 IWS1 NDRG1 UBR5 PRKAR2B PPIE XPNPEP1 CBR4 IMPA1 DMAC2L STAM2 ZNRF2 PALD1 DDOST EXOSC3 TUBB6 FYCO1 TBCC ALDH18A1 RPS6KA4 BRD4 AIDA CYP20A1 USP11 ZNF22 TEX2 TREX1 ARHGEF7 CHAMP1 PIK3CG OGA PES1 MDN1 PLEK SCRN1 BRCC3 MAP2K2 TRAPPC11 PRP4K UBA3 STX7 GPAA1 RDH14 SLC3A2 WDR81 PACSIN1 HMGA1 ABRAXAS2 DCK ELMOD2 PPIG COPG1 FCHSD2 PTPMT1 GNL1 LANCL1 PI4KA AP5Z1 EXOC1 POLR1C ACAD8 MAP1A CD4 DAB2 PURB SND1 STT3A CUX1 MIOS ARL1 BBS9 SLC2A1 YIF1A EXOSC10 SRRM1 RPL37A NDUFA8 RAP1GDS1 RIOX2 NIBAN3 LXN CLEC4C RPIA SNRNP40 KTN1 UFL1 DFFA PPCDC EIF2B5 FLNB ARMCX3 GANAB DTNBP1 CIAO1 ARHGAP27 ASPH OSBPL11 SLC15A4 SCYL3 GOLGA5 DCPS DDX1 SLC25A30 IRF2BPL NOC2L TMEM214 INPP4A TMX2 RHOF RABL3 ACOX3 GLOD4 HYOU1 BCL10 SRSF6 EBP CCDC86 INTS3 GCC2 SKIC2 PHYKPL DDX23 MIF4GD VPS13C TP53I11 CD2AP SMAD3 ATP6V1H ACY3 PGM2L1 TRAPPC2L PLD4 TXNDC5 PLP2 AKAP9 LMF2 MIF SEPTIN1 PDCD10 NCBP3 AMDHD2 CNP RUNX2 TM9SF2 FAM3C SLC25A20 RPL3 STRBP AKT2 CCS STAMBP ITCH ABCE1 RPS19 EXOC5 IRF8 SDR39U1 USP24 TRAM1 DLST TUBGCP3 VBP1 CLIC3 PCYOX1 VPS41 SSR4 ZFAND1 TLR9 CCDC186 ERGIC3 GMPPB RPP30 YY1 SEC31A TACC1 GMPR2 GMPPA DIS3L2 NAT1 HLA-E IRAK4 RPS4Y1 FKBP4 CRYM GTF3C3 ASMTL LIME1 WDR18 DNAJC1 PSD4 THOC5 CRNKL1 PTER LYSMD2 RFLNB PEF1 MRPL17 PFKFB2 ALOX5AP PAAF1 PDXP POLB PDE4DIP BCL11A CUL4B GALK2 PLCB3 DLAT NPC1 APOBEC3G ASCC2 CPNE3 TBC1D13 IL3RA DOP1B NFYC IQGAP2 PCNT GOSR2 ATP8A1 CORO1C EXOSC9 DHX36 MGAT2 WDR33 DIPK2A DGKZ LAIR1 IFI44L PRKRA DMXL1 IREB2 SLC44A2 COBLL1 UFSP2 SART3 ZMPSTE24 EMC8 LMNB2 PDIA4 ADA IDH3A WDR44 PTBP3 IGF2R ENDOG RPAP3 USO1 UBE2J1 DHRS7 UBA6 CD53 GSTM2 ARID1B NOPCHAP1 GOT1 PRXL2A PMF1 CCDC50 SEC24A CRYZ AHCY SEC11C GEMIN5 CMTR1 ATP2A3 DENND4C RHBDD1 WDFY4 CA8 LSS GGPS1 RABGAP1L ECHDC1 EEF2 ARID2 NUDCD1 RPN1 IQSEC1 SKIC3 NOP58 NGLY1 KMO AK3 UNC93B1 EXOC6 BKGD UGDH UPF2 PARP10 SBF1 ARPC1A ARHGAP18 SEC16A RRBP1 VPS45 NMT1 TBC1D4 IER3IP1 RABEP1 ZNF326 SRP54 PTPRE PCM1 WDR77 OTUD6B MCC LILRA4 LZTFL1 DERL1 MAP4K4 DHTKD1 MTMR1 ARCN1 PUM1 EPS15L1 TUBB3 GART SIT1 BPNT1 SMC6 MAP2K6 IDI1 ALG2 MYO1E PTPRCAP

Column: mmc8.xlsx-pDCs_Low-GENES
Genes (95): CD180 STX11 RAB3D RAB31 PCMT1 RHOG SDCBP PNPO AGPS GIMAP7 CTSH GIMAP1 S100A10 PCK2 CCDC88B SIGLEC9 VASP RIGI FSCN1 GLIPR2 PYGL GLB1 CPVL NUDT16 LGALS3 TYMP GAA CA2 PTPN12 DPYD ALDH3B1 ZYX TOR4A PRAM1 RIN3 PRCP CASP1 ARRB1 USP8 GGH NAIP TLR2 ANXA1 APOBR ETHE1 TLR8 NIBAN2 SLC27A3 CAPN2 HMOX1 LPCAT2 ANXA5 ERLIN1 EVL IMPDH1 CRYL1 TES SEL1L TNFAIP2 PAPSS1 SORT1 BSG RTN1 MYOF MSN LCP2 FLNA ACTN1 FGR ITGB2 ADISSP ITGAX EFHD2 CYFIP1 CKAP4 NBEAL2 PAK1 NAAA PLCB2 RAB27A NDUFA6 OAS3 ABR YWHAH NCEH1 BLVRA NCF2 PLEKHO2 ALDH3A2 DOK2 RNH1 DUSP23 FCN1 ALOX5 HK1

Column: mmc8.xlsx-CD1c_High-GENES
Genes (52): FIS1 TOMM34 FSCN1 NIBAN1 ACSS2 P3H1 PAK1 HLA-DQA1 MCM7 MRPL4 POLD1 CNN2 CLIC2 TST MRPL11 SMC4 KCTD12 NCAPD2 ASL CYP2S1 PHGDH UROD ADNP BANF1 MTHFD1L CD1C WTAP CD163 MCM3 MCM6 MSH6 GMPS COQ9 MCM4 CPVL RTN1 IGF2BP2 BASP1 POLD2 SMC2 DTD1 XPO5 HLA-DQB1 NDRG2 PDLIM1 ALDH1B1 NCAPG IMPA2 CCDC6 ITGA5 MCM2 MCM5

Column: mmc8.xlsx-CD1c_Low-GENES
Genes (29): SP140L RASSF5 MON2 PCYOX1 COMMD3 BCL2L13 VPS26B OGA ITGA4 SP110 EHD1 MECP2 ISG20 RTCA ADPRH ARHGAP27 SRC CTSG THUMPD1 LAMTOR2 RASGRP2 PSAP SNX18 SERPINB9 PUS1 RNASET2 EML2 YKT6 INPP4A

Column: mmc8.xlsx-CD16_High-GENES
Genes (65): VPS37B MARCKS LIMD2 PRF1 RAB43 RAB24 AGTRAP LRRK2 ACSL1 SCO1 WARS1 HMOX1 GIMAP7 DOK3 LILRB2 COX6B1 NAAA GBP5 CKB RENBP FCN1 HK3 RRAS APOBEC3A FGR MSN PITPNM1 CPPED1 MTSS1 DOK2 GNLY NLRC4 CD300A GBP2 MTHFS TBXAS1 VASP BIN2 VAMP5 ALOX5 CMPK2 S100A11 SERPINB2 SNX17 NCF2 CYTH1 OASL NBEAL2 S100A12 NADK BLVRA POU2F1 ASAP1 DMXL2 GIMAP1 SIGLEC10 GIMAP5 ASAH1 SPECC1 GIMAP8 CKAP4 STX11 PADI4 PAPSS2 CARD9

Column: mmc8.xlsx-CD16_Low-GENES
Genes (193): VPS25 RFC4 RNF31 DDX18 MRE11 SPTBN1 TBCD ALDH7A1 RPL24 RBBP5 RAVER1 SEC62 NOLC1 TBC1D15 USP14 ZNF638 RPS11 MCM7 IRF2BP2 NUDT1 NSMCE3 ACOT7 SRP54 SF3A1 LRRC40 RPE SMARCC1 PAFAH1B3 HSD17B8 NRDC UBXN4 BAZ1A DDX23 IL18 AIP CDK5 ABHD16A SSRP1 ENOPH1 STK24 NASP MTA1 MYO1E NDRG1 HYOU1 MCM3 FIP1L1 CD2AP CHMP5 MRPL12 MAP4K1 ADI1 DOCK10 PAICS UVRAG NMT1 CLINT1 BCLAF1 AP3D1 EIF4E NUP155 ZCCHC8 NUP210 DPP9 YLPM1 FN3KRP ARFGAP2 GMPPB NAT10 RBM4B RPS7 INF2 EDC4 RPL13 ZNF207 GATAD2B MCM4 ILKAP TUBB6 PYM1 JAK1 IARS1 PRPS2 APOO SKIC3 POLR2E SRPRA PFAS HIP1 BCAT2 CTNNBL1 ZC3H15 OSBP PRMT5 ATRX PDCD11 PCNA ACSL5 BICD2 TRAPPC5 GART PLD4 SNW1 UPF1 RNASEH2C AASDHPPT ARHGAP9 CARHSP1 RPS2 LDHB POGLUT3 KYAT3 PPAT RAP1GDS1 CSTF3 PDAP1 NOP2 RBM25 RNASEH2B SEPTIN11 HEXA RPL13A IPO5 WDR44 THRAP3 RNASEH2A EIF3E MRI1 POLDIP2 FARSB ATP2B4 CDC73 NUP107 COPS8 MCM6 NBAS GIGYF2 GCDH ITGA2B PIGT DNM1L ATP2A3 ABCE1 MCM2 XRCC1 MAN2A1 KIF2A LANCL1 AARS1 TXNDC5 PPP1R9B SPTAN1 LIG3 EIF3A LAMA5 AHSA1 WAPL CDK1 WDR77 BPNT1 NUP43 LARS1 RPL9 AUP1 BDH2 SRM PPA1 CPSF2 RPS9 PNN SF3B2 CHORDC1 DUT MRPL46 NUP205 IPO4 NUP88 GIT1 CBX5 PGAM5 PPID SRP68 STMN1 ACAP1 PFKP CCDC124 THBS1 OLA1 SURF1 VPS36 RPS6KA1 RFC5 DRG2

Column: mmc8.xlsx-BDCA3_vs_CD1c_High-GENES
Genes (173): BRCC3 PGP FAF2 LXN TBL1XR1 HAL LIMS1 RPL37A RPS4Y1 MIF4GD PARP10 EPS15L1 ERO1A CARD19 APOB VPS26B RFC2 PCYOX1 SARS2 WDR91 H6PD CSRP1 TRADD DDX23 APOD SLC2A14 CARD11 SEPTIN1 EIF4B MAP2K2 EMC8 HLA-DOB MRPS28 LSM12 DENR NBEAL2 ACOX3 LAS1L ABRAXAS2 WARS1 RAB8B VRK1 SCYL1 LRRK2 USP25 EIF2B5 SEMA4A BRAT1 SBNO1 HACL2 SIGLEC1 OGA AZU1 HBD CALU MTMR1 MRPL43 IGF2R PES1 HPF1 ARL6IP1 ADPRH GSTM2 DMAC2L NFYC UBR5 ELMOD2 CUX1 ERMP1 AKR1C3 CLTB TRAPPC6B ALOX5AP NFATC2 TGM2 THUMPD1 SERPINB9 PPIE NXF1 HAGH NAPG ACOT13 ARL3 BCL2L13 GRAMD4 MRPL37 ACSS1 SMC1B SDF2L1 TEP1 RABGAP1L SPINK5 HLA-DOA PALM2AKAP2 SPECC1 LIMD2 ARL1 HSPA2 RAB9A ZNF326 EML3 CARM1 MAP2K3 NARS2 CA1 VPS45 MFN1 ARHGAP27 OPA3 FAM162A CXorf38 VBP1 IK DBN1 CD93 PADI2 LBR LMNA NSDHL CDIPT SRC UGDH COMMD3 ITGA2B APOL3 CTDSPL2 RAB29 MAN2C1 SMS GGPS1 ATP6V1C1 AKAP9 LZTFL1 METAP1 CMTR1 CYBC1 ETV6 STX4 IDO1 HLA-F POF1B F11R GPD2 HTATSF1 EHD1 GNAI1 CEP170 UBE2R2 CHAMP1 INPP4A SDR39U1 FUCA1 RHEB SP140L LARP4B TOMM40 HLA-E RNASET2 PHKB ITGA4 APOOL NBN ICAM3 RAB24 YKT6 TAP2 CTSG SERPINB5 INTS3 CPNE3 OTUD6B IWS1 HGS

Column: mmc8.xlsx-CD1c_vs_BDCA3_High-GENES
Genes (60): MRPL4 CRLF3 LEMD2 ARF5 RHOG RTN1 CD163 LSM2 BOD1L1 ADNP DCPH1 NDUFB8 ACTA2 ATP6V1D PNPO PMPCB GGH POLD2 CLPP SORT1 CDV3 SCARB2 GLRX HDDC3 NBAS KYAT3 CGGBP1 MAN2A1 CRYL1 QKI BANF1 TYROBP ERLIN1 RAB5C LRP1 CASP1 UROD RIGI WDR82 TLR2 NSMCE3 ORMDL3 SIGLEC9 SIRPA CYRIA MCMBP CD1C CTNND1 CD101 DDX39A PPP1R2B VAPB JAK2 ASL MRPL12 PRAM1 NOP10 FIP1L1 CBX1 CA2
